Paper: PMC9534616
Source: Rummagene, which extracts columns of genes from supplementary tables. Genes are given as human symbols even where the study used another organism, and not in the table's order.

Column: ECAM2022-5340933.nxml--Target_gene_names
Caption: repeated target genes, we obtained a total of 214 target genes in this study (**Table 2**)  Potential target genes of bioactive ingredients of Pan Ji Sheng formulaNOS2PTGS1ESR1ARPPARGPTGS2PTPN1ESR2DPP4MAPK14GSK3BHSP90AA1CDK2PIK3CGPKIAPRSS1PIM1CCNA2NCOA2CALM2PYGMPPARDCHEK1AKR1B1NCOA1F7F2NOS3ACHEGABRA1MAOBGRIA2RELAXDHNCF1OLR1PGRCHRM1GABRA2SLC6A2CHRM2ADRA1BTOP2AIKBKBAKT1BCL2BAXCD40LGJUNAHSA1CASP3MAPK8MMP1STAT1CDK1HMOX1CYP3A4CYP1A1ICAM1SELEVCAM1NR1I2CYP1B1ALOX5HAS2AHRPSMD3SLC2A4NR1I3INSRDIO1GSTM1GSTM2AKR1C3SLPINOX4AVPR2MAOAIGF1RFLT3CYP19A1EGFRCA2AURKBDRD4ADORA1CA7GLO1MPOPIK3R1ADORA2ADAPK1PYGLCA1SRCPTK2HSD17B2KDRMMP13CA12CA13CA9GPR35ERBB2CCND1CDK4PDGFRBFLT4CCNA1PLK1CA6CA14CSNK2A1METCA4PLK4TEKTNFIL2RPS6KA3CD38PDE5ANQO2ADRA2CALDH2NMUR2ADRA2ASLC29A1AURKACA5ABACE1MAP3K8BRAFBCL2L1CDKN1ACASP9MMP2MMP9MAPK1IL10RB1IL6TP53NFKBIATOP1MDM2APPPCNACASP7MCL1BIRC5CCNB1TYRIFNGIL4XIAPPTGESNUF2ADCY2ADRB2PDE3ACASP8FASNFASLGRXRALACTBL1SCN5AF10RHOKCNH2KCNMA1SLC6A4CHRNA7PPP3CAMAPK3LDLRBADSOD1MTTPAPOBPLB1HMGCRUGT1A8PPARASREBF1GSRABCC1ADIPOQSOAT2AKR1C1GOT1ABATCES1SOAT1ADRA1DSLC6A3SIRT1ATP5BMT-ND6HSD3B2HSD3B1STAT3EIF6FOSL2CHRM3OPRM1DRD1CHRM5CHRM4HTR2AMAPK10OPRD1ADRB1LTA4H
Genes (214): ABAT, ABCC1, ACHE, ADCY2, ADIPOQ, ADORA1, ADORA2A, ADRA1B, ADRA1D, ADRA2A, ADRA2C, ADRB1, ADRB2, AHR, AHSA1, AKR1B1, AKR1C1, AKR1C3, AKT1, ALDH2, ALOX5, APOB, APP, AR, ATP5F1B, AURKA, AURKB, AVPR2, BACE1, BAD, BAX, BCL2, BCL2L1, BIRC5, BRAF, CA1, CA12, CA13, CA14, CA2, CA4, CA5A, CA6, CA7, CA9, CALM2, CASP3, CASP7, CASP8, CASP9, CCNA1, CCNA2, CCNB1, CCND1, CD38, CD40LG, CDK1, CDK2, CDK4, CDKN1A, CES1, CHEK1, CHRM1, CHRM2, CHRM3, CHRM4, CHRM5, CHRNA7, CSNK2A1, CYP19A1, CYP1A1, CYP1B1, CYP3A4, DAPK1, DIO1, DPP4, DRD1, DRD4, EGFR, EIF6, ERBB2, ESR1, ESR2, F10, F2, F7, FASLG, FASN, FLT3, FLT4, FOSL2, GABRA1, GABRA2, GLO1, GOT1, GPR35, GRIA2, GSK3B, GSR, GSTM1, GSTM2, HAS2, HMGCR, HMOX1, HSD17B2, HSD3B1, HSD3B2, HSP90AA1, HTR2A, ICAM1, IFNG, IGF1R, IKBKB, IL10, IL2, IL4, IL6, INSR, JUN, KCNH2, KCNMA1, KDR, LACTBL1, LDLR, LTA4H, MAOA, MAOB, MAP3K8, MAPK1, MAPK10, MAPK14, MAPK3, MAPK8, MCL1, MDM2, MET, MMP1, MMP13, MMP2, MMP9, MPO, MT-ND6, MTTP, NCF1, NCOA1, NCOA2, NFKBIA, NMUR2, NOS2, NOS3, NOX4, NQO2, NR1I2, NR1I3, NUF2, OLR1, OPRD1, OPRM1, PCNA, PDE3A, PDE5A, PDGFRB, PGR, PIK3CG, PIK3R1, PIM1, PKIA, PLB1, PLK1, PLK4, PPARA, PPARD, PPARG, PPP3CA, PRSS1, PSMD3, PTGES, PTGS1, PTGS2, PTK2, PTPN1, PYGL, PYGM, RB1, RELA, RHO, RPS6KA3, RXRA, SCN5A, SELE, SIRT1, SLC29A1, SLC2A4, SLC6A2, SLC6A3, SLC6A4, SLPI, SOAT1, SOAT2, SOD1, SRC, SREBF1, STAT1, STAT3, TEK, TNF, TOP1, TOP2A, TP53, TYR, UGT1A8, VCAM1, XDH, XIAP
